Gene lists read by software from the paper's tables and supplementary files (Rummagene). Names were converted to human gene symbols, whatever the organism studied; row order is not kept.

Genes (6): OCA2, PINX1, LDLR, SLC17A4, ZHX2, LRIG1
Column: srep40303.nxml--Unnamed_0

Paper: PMC5216400
